Paper: PMC10776601 (part 30 of 47)
Source: Rummagene, which extracts columns of genes from supplementary tables. Genes are given as human symbols even where the study used another organism, and not in the table's order.

Column: 41598_2024_51427_MOESM2_ESM.xlsx-12_shMfn1_DMSO_Jensen_Enrichr-Unnamed_133
Caption: DMSO and shMfn1 TMZ cells, respectively, detected in three replicates per condition (Supplementary Dataset **S1**)  Supplementary Dataset S1
Genes (18): CCT7, CSE1L, DCT, ERP44, FABP5, FKBP4, GPC6, GPS1, LMNA, PCNA, PPID, PSMA4, PSMC1, PSMD11, RPL12, SNRPA, STX7, UBE2D3

Column: 41598_2024_51427_MOESM2_ESM.xlsx-12_shMfn1_DMSO_Jensen_Enrichr-Unnamed_134
Caption: DMSO and shMfn1 TMZ cells, respectively, detected in three replicates per condition (Supplementary Dataset **S1**)  Supplementary Dataset S1
Genes (16): ATP6V1A, ATP6V1B2, CLSTN1, DCPS, FSTL1, GPS1, GSTP1, HNRNPA2B1, KPNB1, PSMA1, PSMC5, PSMD14, RPL13, SERBP1, SRSF6, UBE2D3

Column: 41598_2024_51427_MOESM2_ESM.xlsx-12_shMfn1_DMSO_Jensen_Enrichr-Unnamed_135
Caption: DMSO and shMfn1 TMZ cells, respectively, detected in three replicates per condition (Supplementary Dataset **S1**)  Supplementary Dataset S1
Genes (16): CCT5, CHMP3, CLSTN1, CST6, FABP5, FKBP3, FLNB, GLO1, IDI1, NUCB1, PGD, PLOD3, PSMA2, PSMD13, RPL11, RPL12

Column: 41598_2024_51427_MOESM2_ESM.xlsx-12_shMfn1_DMSO_Jensen_Enrichr-Unnamed_136
Caption: DMSO and shMfn1 TMZ cells, respectively, detected in three replicates per condition (Supplementary Dataset **S1**)  Supplementary Dataset S1
Genes (17): ACLY, AGA, AGRN, ARL3, CCT4, CRIP2, CUL1, HDGF, HNRNPH1, PLOD2, PLOD3, PSMA7, PSMB6, SERBP1, SLC25A5, SNRPA, VCP

Column: 41598_2024_51427_MOESM2_ESM.xlsx-12_shMfn1_DMSO_Jensen_Enrichr-Unnamed_137
Caption: DMSO and shMfn1 TMZ cells, respectively, detected in three replicates per condition (Supplementary Dataset **S1**)  Supplementary Dataset S1
Genes (17): CBR3, CCT8, CSF1, CST3, CUL1, DDX5, FSTL1, HIC2, HSP90B1, KPNB1, MCM3, MFGE8, NUCB1, PARK7, PLOD2, PROS1, PSMB6

Column: 41598_2024_51427_MOESM2_ESM.xlsx-12_shMfn1_DMSO_Jensen_Enrichr-Unnamed_138
Caption: DMSO and shMfn1 TMZ cells, respectively, detected in three replicates per condition (Supplementary Dataset **S1**)  Supplementary Dataset S1
Genes (16): ACAT2, AGRN, COPA, CSE1L, DYNC1H1, GLO1, MAPRE1, MCM4, NUCLEOLIN, PARK7, PLOD1, PROS1, PSMB4, PSMB6, RPL18, STIP1

Column: 41598_2024_51427_MOESM2_ESM.xlsx-12_shMfn1_DMSO_Jensen_Enrichr-Unnamed_139
Caption: DMSO and shMfn1 TMZ cells, respectively, detected in three replicates per condition (Supplementary Dataset **S1**)  Supplementary Dataset S1
Genes (18): ARL3, CSE1L, CST3, GPC6, HSP90B1, MDH1, MET, PARK7, PLOD1, PSMB1, PSMB5, RPL10A, SCRG1, SDCBP, SF3A1, SNRPA1, SRSF2, TSG101

Column: 41598_2024_51427_MOESM2_ESM.xlsx-12_shMfn1_DMSO_Jensen_Enrichr-Unnamed_140
Caption: DMSO and shMfn1 TMZ cells, respectively, detected in three replicates per condition (Supplementary Dataset **S1**)  Supplementary Dataset S1
Genes (18): CSF1, CUL1, DCPS, FKBP4, HSPA8, LMNA, MCM6, NAGLU, NPM1, PCNP, PLOD1, PSMD14, RPL10A, RPS15A, SLC25A4, SORT1, STIP1, UBE2D3

Column: 41598_2024_51427_MOESM2_ESM.xlsx-12_shMfn1_DMSO_Jensen_Enrichr-Unnamed_141
Caption: DMSO and shMfn1 TMZ cells, respectively, detected in three replicates per condition (Supplementary Dataset **S1**)  Supplementary Dataset S1
Genes (18): ACAT2, CCT5, CD44, CLSTN1, FLNA, G3BP1, LAMP1, MDH1, NAGLU, PROS1, PSMB2, PSMB4, PSMD13, PTGES3, RPL10A, SRSF6, TKT, UBE2I

Column: 41598_2024_51427_MOESM2_ESM.xlsx-12_shMfn1_DMSO_Jensen_Enrichr-Unnamed_142
Caption: DMSO and shMfn1 TMZ cells, respectively, detected in three replicates per condition (Supplementary Dataset **S1**)  Supplementary Dataset S1
Genes (17): CCT4, CDH2, CSE1L, ENG, FKBP3, GLO1, GSR, HSP90B1, HSPA5, IPO5, LAMP1, MDH2, PLOD3, PSAP, PSMB1, PSMB5, RPL13

Column: 41598_2024_51427_MOESM2_ESM.xlsx-12_shMfn1_DMSO_Jensen_Enrichr-Unnamed_143
Caption: DMSO and shMfn1 TMZ cells, respectively, detected in three replicates per condition (Supplementary Dataset **S1**)  Supplementary Dataset S1
Genes (18): API5, ARCN1, ARL3, CBR3, CDH2, EFTUD2, FLNB, MCM2, NONO, PLOD2, PSMB2, RAB7A, RPS3, SNRPA, SORT1, STIP1, TUBB3, UBE2D3

Column: 41598_2024_51427_MOESM2_ESM.xlsx-12_shMfn1_DMSO_Jensen_Enrichr-Unnamed_144
Caption: DMSO and shMfn1 TMZ cells, respectively, detected in three replicates per condition (Supplementary Dataset **S1**)  Supplementary Dataset S1
Genes (17): CFL2, CLSTN1, FLNA, FUS, G3BP1, GOT2, KPNB1, NAPA, NOP2, PARK7, PDXK, PSMB1, PSMC5, PTGES3, RPS2, SF3A1, TUBB3

Column: 41598_2024_51427_MOESM2_ESM.xlsx-12_shMfn1_DMSO_Jensen_Enrichr-Unnamed_145
Caption: DMSO and shMfn1 TMZ cells, respectively, detected in three replicates per condition (Supplementary Dataset **S1**)  Supplementary Dataset S1
Genes (18): AGA, ARCN1, ARPC4, ASNS, CFL2, CUL1, FABP5, KHSRP, LAMP2, LMNA, NPM1, PLOD1, PLOD3, PSAP, RAB1A, RAB5C, RPL13, SF3B3

Column: 41598_2024_51427_MOESM2_ESM.xlsx-12_shMfn1_DMSO_Jensen_Enrichr-Unnamed_146
Caption: DMSO and shMfn1 TMZ cells, respectively, detected in three replicates per condition (Supplementary Dataset **S1**)  Supplementary Dataset S1
Genes (18): ACAT2, API5, CCT8, CFL1, EEF2, FAM3C, FLNA, GLO1, HSPA2, LAMP2, MDH2, PCNA, PLOD2, PSMC1, PSMC5, RPL10A, RPS2, STX12

Column: 41598_2024_51427_MOESM2_ESM.xlsx-12_shMfn1_DMSO_Jensen_Enrichr-Unnamed_147
Caption: DMSO and shMfn1 TMZ cells, respectively, detected in three replicates per condition (Supplementary Dataset **S1**)  Supplementary Dataset S1
Genes (18): AP2M1, ARL3, CANT1, CFL1, EIF2S1, FUS, GPS1, LSM3, NAGLU, PARK7, PHF5A, PSMC2, RPL13, RPL15, RPL18, SORT1, STIP1, TPD52

Column: 41598_2024_51427_MOESM2_ESM.xlsx-12_shMfn1_DMSO_Jensen_Enrichr-Unnamed_148
Caption: DMSO and shMfn1 TMZ cells, respectively, detected in three replicates per condition (Supplementary Dataset **S1**)  Supplementary Dataset S1
Genes (18): AP2M1, APEX1, ASNS, CCT7, CCT8, COPS4, CUL1, FLNB, LAMP1, LSM3, PDIA3, PLOD1, PTGES3, RPL11, RPS9, SDCBP, SERBP1, TYRP1

Column: 41598_2024_51427_MOESM2_ESM.xlsx-12_shMfn1_DMSO_Jensen_Enrichr-Unnamed_149
Caption: DMSO and shMfn1 TMZ cells, respectively, detected in three replicates per condition (Supplementary Dataset **S1**)  Supplementary Dataset S1
Genes (18): ACAT2, AGA, AGRN, ARCN1, CDH2, EEF2, GPC6, IGF2R, NSFL1C, PSAP, PSMC1, RPL10A, RPL18, RPS7, RPS9, SLC3A2, SRSF1, USP5

Column: 41598_2024_51427_MOESM2_ESM.xlsx-12_shMfn1_DMSO_Jensen_Enrichr-Unnamed_150
Caption: DMSO and shMfn1 TMZ cells, respectively, detected in three replicates per condition (Supplementary Dataset **S1**)  Supplementary Dataset S1
Genes (18): ADAM10, ATP1A1, CCT8, CHPF, COPS4, COPS6, DCPS, FDPS, HNRNPA2B1, HSP90B1, LSM3, NAGLU, PSMA7, PSMC5, RPS27A, RPS7, TPM4, TUBB3

Column: 41598_2024_51427_MOESM2_ESM.xlsx-12_shMfn1_DMSO_Jensen_Enrichr-Unnamed_151
Caption: DMSO and shMfn1 TMZ cells, respectively, detected in three replicates per condition (Supplementary Dataset **S1**)  Supplementary Dataset S1
Genes (18): API5, ARPC2, CCT5, CCT7, CD81, CFL2, COPS4, HSPD1, LAMP1, NSFL1C, NUCB1, PCOLCE, PHF5A, PSMB6, RPL18, STIP1, TPM3, TPM4

Column: 41598_2024_51427_MOESM2_ESM.xlsx-12_shMfn1_DMSO_Jensen_Enrichr-Unnamed_152
Caption: DMSO and shMfn1 TMZ cells, respectively, detected in three replicates per condition (Supplementary Dataset **S1**)  Supplementary Dataset S1
Genes (18): APEX1, ARPC3, CCT4, CDC42, CDH2, COPS6, CSE1L, FUS, G3BP1, GPC6, HDGF, LAMP2, LDLR, NSFL1C, PSMB4, RPS8, TPM3, TRNT1

Column: 41598_2024_51427_MOESM2_ESM.xlsx-12_shMfn1_DMSO_Jensen_Enrichr-Unnamed_153
Caption: DMSO and shMfn1 TMZ cells, respectively, detected in three replicates per condition (Supplementary Dataset **S1**)  Supplementary Dataset S1
Genes (17): ARPC2, CBR3, CBX3, CFL1, CHPF, COPS6, CPE, DCPS, GPNMB, PGD, PSAP, PSMB5, PSMC1, RPL10L, RPS5, RPS8, TUBB3

Column: 41598_2024_51427_MOESM2_ESM.xlsx-12_shMfn1_DMSO_Jensen_Enrichr-Unnamed_154
Caption: DMSO and shMfn1 TMZ cells, respectively, detected in three replicates per condition (Supplementary Dataset **S1**)  Supplementary Dataset S1
Genes (17): AP2M1, API5, ARPC2, CCT5, CFL2, DYNC1H1, HNRNPA2B1, HSPA4, MGAT5, NASP, PDIA6, PEBP1, PROS1, RPS15A, RPS5, STX7, TPP2

Column: 41598_2024_51427_MOESM2_ESM.xlsx-12_shMfn1_DMSO_Jensen_Enrichr-Unnamed_155
Caption: DMSO and shMfn1 TMZ cells, respectively, detected in three replicates per condition (Supplementary Dataset **S1**)  Supplementary Dataset S1
Genes (15): ARPC3, CAND1, CCT4, CSE1L, FUS, GPC1, ITGB1, LAMP2, MDH1, NONO, NUCB1, PARK7, PDIA4, RPS9, STX7

Column: 41598_2024_51427_MOESM2_ESM.xlsx-12_shMfn1_DMSO_Jensen_Enrichr-Unnamed_156
Caption: DMSO and shMfn1 TMZ cells, respectively, detected in three replicates per condition (Supplementary Dataset **S1**)  Supplementary Dataset S1
Genes (17): ACLY, ASNS, CBR3, CFL1, CPE, DYNC1H1, HDGF, HSP90AB1, MDH2, NACA, PARK7, PSMB2, RPL10A, RPS3, RPS7, RPSA, TBCA

Column: 41598_2024_51427_MOESM2_ESM.xlsx-12_shMfn1_DMSO_Jensen_Enrichr-Unnamed_157
Caption: DMSO and shMfn1 TMZ cells, respectively, detected in three replicates per condition (Supplementary Dataset **S1**)  Supplementary Dataset S1
Genes (18): ALB, AP2M1, CHPF, DYNC1H1, EEF2, HIC2, IPO5, LSM3, MAPK1, PGD, PLOD1, PUF60, RPSA, SF3A1, SORT1, TPM4, TPP2, WDR1

Column: 41598_2024_51427_MOESM2_ESM.xlsx-12_shMfn1_DMSO_Jensen_Enrichr-Unnamed_158
Caption: DMSO and shMfn1 TMZ cells, respectively, detected in three replicates per condition (Supplementary Dataset **S1**)  Supplementary Dataset S1
Genes (18): CDK2, COPS4, FLNB, IFNAR2, ITGB1, LSM3, MCM7, NARS1, NPM1, PGD, PROCR, PROS1, PTGES3, RBBP4, RPL10A, SF3A1, TPM3, TUBA4A

Column: 41598_2024_51427_MOESM2_ESM.xlsx-12_shMfn1_DMSO_Jensen_Enrichr-Unnamed_159
Caption: DMSO and shMfn1 TMZ cells, respectively, detected in three replicates per condition (Supplementary Dataset **S1**)  Supplementary Dataset S1
Genes (18): ACLY, CHSY3, COPS4, CSE1L, EFTUD2, GNB1, GSR, HSP90AB1, HSPA1L, IPO5, NPM1, NSFL1C, NUCLEOLIN, PSMB1, RPS8, RPS9, SCPEP1, TUBA4A

Column: 41598_2024_51427_MOESM2_ESM.xlsx-12_shMfn1_DMSO_Jensen_Enrichr-Unnamed_160
Caption: DMSO and shMfn1 TMZ cells, respectively, detected in three replicates per condition (Supplementary Dataset **S1**)  Supplementary Dataset S1
Genes (18): ACLY, ARCN1, CFL2, COPS6, EFTUD2, LDLR, LMNA, MDH1, MINPP1, NSFL1C, PARK7, PTBP1, PTGES3, RPS5, RPS7, SRSF2, UBE2N, WDR1

Column: 41598_2024_51427_MOESM2_ESM.xlsx-12_shMfn1_DMSO_Jensen_Enrichr-Unnamed_161
Caption: DMSO and shMfn1 TMZ cells, respectively, detected in three replicates per condition (Supplementary Dataset **S1**)  Supplementary Dataset S1
Genes (18): ARCN1, CAPZB, CFL2, COPS6, FKBP4, GNAS, GPC6, KIF5B, MCM7, MDH2, MINPP1, NASP, NUCLEOLIN, PLOD1, PSMC5, RPS3, STX7, TPM4

Column: 41598_2024_51427_MOESM2_ESM.xlsx-12_shMfn1_DMSO_Jensen_Enrichr-Unnamed_162
Caption: DMSO and shMfn1 TMZ cells, respectively, detected in three replicates per condition (Supplementary Dataset **S1**)  Supplementary Dataset S1
Genes (17): ARHGDIA, ARPC2, ARPC3, CYB5A, CYCS, FABP5, KHSRP, MAPK1, NUCLEOLIN, PSMC5, RPL10A, SCPEP1, SORT1, SPR, SRSF2, SRSF6, TPM3

Column: 41598_2024_51427_MOESM2_ESM.xlsx-12_shMfn1_DMSO_Jensen_Enrichr-Unnamed_163
Caption: DMSO and shMfn1 TMZ cells, respectively, detected in three replicates per condition (Supplementary Dataset **S1**)  Supplementary Dataset S1
Genes (18): ARPC3, BZW1, GNAS, IGFBP4, KIF5B, PHF5A, PPIB, PSMC1, PTBP1, PTGES3, RPS2, RPSA, SAE1, SCRN1, SH3GL1, SNRPE, SORT1, SRSF2

Column: 41598_2024_51427_MOESM2_ESM.xlsx-12_shMfn1_DMSO_Jensen_Enrichr-Unnamed_164
Caption: DMSO and shMfn1 TMZ cells, respectively, detected in three replicates per condition (Supplementary Dataset **S1**)  Supplementary Dataset S1
Genes (17): ADAMTS1, APEX1, ARCN1, CAPZB, CCT8, COPE, CPE, FKBP4, IPO5, LAMP2, PGD, PSMC2, RPS8, SEMA4B, SNRPA, SNRPE, TPD52

Column: 41598_2024_51427_MOESM2_ESM.xlsx-12_shMfn1_DMSO_Jensen_Enrichr-Unnamed_165
Caption: DMSO and shMfn1 TMZ cells, respectively, detected in three replicates per condition (Supplementary Dataset **S1**)  Supplementary Dataset S1
Genes (16): BUB3, EFTUD2, FAM3C, FKBP4, GSR, ITGB1, KPNB1, PGLS, PSMC1, PSMC5, RPS5, RPS7, SERBP1, SPR, TPP2, TUBA4A

Column: 41598_2024_51427_MOESM2_ESM.xlsx-12_shMfn1_DMSO_Jensen_Enrichr-Unnamed_166
Caption: DMSO and shMfn1 TMZ cells, respectively, detected in three replicates per condition (Supplementary Dataset **S1**)  Supplementary Dataset S1
Genes (18): ACLY, ARCN1, CAPZA1, CFL2, ITGB1, KPNB1, MAN2B1, NEO1, NUCB1, PHF5A, PPID, RAB5C, RPS27A, SCRN1, STX7, TPD52, USP5, YWHAE

Column: 41598_2024_51427_MOESM2_ESM.xlsx-12_shMfn1_DMSO_Jensen_Enrichr-Unnamed_167
Caption: DMSO and shMfn1 TMZ cells, respectively, detected in three replicates per condition (Supplementary Dataset **S1**)  Supplementary Dataset S1
Genes (17): ACP1, ADAMTS1, AGRN, APEX1, ATP6V1A, ERP44, GLO1, HNRNPA1, HSP90AB1, KHSRP, MINPP1, PDIA3, PSMC2, RAB5C, RPS8, UBA1, WDR1

Column: 41598_2024_51427_MOESM2_ESM.xlsx-12_shMfn1_DMSO_Jensen_Enrichr-Unnamed_168
Caption: DMSO and shMfn1 TMZ cells, respectively, detected in three replicates per condition (Supplementary Dataset **S1**)  Supplementary Dataset S1
Genes (18): ARL3, BLMH, CHPF, DCPS, FAM3C, GLO1, HNRNPA2B1, IDI1, MCM7, NUCB1, NUCLEOLIN, PGLS, PGM1, PSMC1, RPS6, RPSA, USP5, WDR1

Column: 41598_2024_51427_MOESM2_ESM.xlsx-12_shMfn1_DMSO_Jensen_Enrichr-Unnamed_169
Caption: DMSO and shMfn1 TMZ cells, respectively, detected in three replicates per condition (Supplementary Dataset **S1**)  Supplementary Dataset S1
Genes (17): ADAM10, AK2, ARL3, CAPZA2, CCT4, CD81, EIF5A, HNRNPA2B1, MCM7, NEO1, P4HB, PGD, SAE1, SRSF2, TPD52, VCP, YWHAB

Column: 41598_2024_51427_MOESM2_ESM.xlsx-12_shMfn1_DMSO_Jensen_Enrichr-Unnamed_170
Caption: DMSO and shMfn1 TMZ cells, respectively, detected in three replicates per condition (Supplementary Dataset **S1**)  Supplementary Dataset S1
Genes (18): ACP1, ACTR2, AEBP1, AGRN, AK2, CBR3, COPE, DDX5, HDGF, HMGB2, NUCB1, PCOLCE, PDIA3, PGD, PROS1, SCPEP1, SNRPE, TUBA4A

Column: 41598_2024_51427_MOESM2_ESM.xlsx-12_shMfn1_DMSO_Jensen_Enrichr-Unnamed_171
Caption: DMSO and shMfn1 TMZ cells, respectively, detected in three replicates per condition (Supplementary Dataset **S1**)  Supplementary Dataset S1
Genes (17): ACAT2, ACLY, AEBP1, COPA, CSE1L, FKBP4, HDGF, HSP90AA1, LAMC1, LGALS3BP, MAD2L1, PDIA6, PGM1, PTBP1, SF3A1, TRNT1, USP5

Column: 41598_2024_51427_MOESM2_ESM.xlsx-12_shMfn1_DMSO_Jensen_Enrichr-Unnamed_172
Caption: DMSO and shMfn1 TMZ cells, respectively, detected in three replicates per condition (Supplementary Dataset **S1**)  Supplementary Dataset S1
Genes (17): ACAT2, ACLY, ADSL, APLP2, CAPZB, CHPF, CSF1, EIF5A, HNRNPA3, HSP90B1, KPNB1, MCM7, MINPP1, PGD, RPL10L, TSG101, YBX1

Column: 41598_2024_51427_MOESM2_ESM.xlsx-12_shMfn1_DMSO_Jensen_Enrichr-Unnamed_173
Caption: DMSO and shMfn1 TMZ cells, respectively, detected in three replicates per condition (Supplementary Dataset **S1**)  Supplementary Dataset S1
Genes (17): ACTR2, CAPZB, DUT, HSP90B1, NUCLEOLIN, PDCD6IP, PDIA6, PEBP1, PROCR, PROS1, PSAP, PSMD14, RAB5C, RPL10L, SPR, STX7, YBX1

Column: 41598_2024_51427_MOESM2_ESM.xlsx-12_shMfn1_DMSO_Jensen_Enrichr-Unnamed_174
Caption: DMSO and shMfn1 TMZ cells, respectively, detected in three replicates per condition (Supplementary Dataset **S1**)  Supplementary Dataset S1
Genes (16): ADAM10, CSE1L, GLO1, GM2A, HSP90AA1, LMNB1, NPM1, NUCKS1, PARK7, PDIA4, PGK1, PSAP, PSMD13, RPL13A, SCRN1, SRSF2

Column: 41598_2024_51427_MOESM2_ESM.xlsx-12_shMfn1_DMSO_Jensen_Enrichr-Unnamed_175
Caption: DMSO and shMfn1 TMZ cells, respectively, detected in three replicates per condition (Supplementary Dataset **S1**)  Supplementary Dataset S1
Genes (16): ACLY, ADAMTS1, ADSL, ARL3, EDF1, FKBP4, GLO1, GOT1, NEO1, PARK7, PCOLCE, PGK1, RBM3, RPL10A, RRM1, SNRPE

Column: 41598_2024_51427_MOESM2_ESM.xlsx-12_shMfn1_DMSO_Jensen_Enrichr-Unnamed_176
Caption: DMSO and shMfn1 TMZ cells, respectively, detected in three replicates per condition (Supplementary Dataset **S1**)  Supplementary Dataset S1
Genes (17): ACTR3, AK2, ARL3, FKBP4, GOT1, GOT2, HIC2, IPO5, PDCD6IP, PGLS, PLOD1, PPIB, PTBP1, REXO2, RPL10A, RRM2, TRNT1

Column: 41598_2024_51427_MOESM2_ESM.xlsx-12_shMfn1_DMSO_Jensen_Enrichr-Unnamed_177
Caption: DMSO and shMfn1 TMZ cells, respectively, detected in three replicates per condition (Supplementary Dataset **S1**)  Supplementary Dataset S1
Genes (17): ACTR2, AEBP1, CAPZB, DNAJC3, EFTUD2, FKBP3, GOT2, HSPA1L, KPNB1, NARS1, NEB, NEO1, NOP2, PGD, PROCR, RPL10A, RPL13A

Column: 41598_2024_51427_MOESM2_ESM.xlsx-12_shMfn1_DMSO_Jensen_Enrichr-Unnamed_178
Caption: DMSO and shMfn1 TMZ cells, respectively, detected in three replicates per condition (Supplementary Dataset **S1**)  Supplementary Dataset S1
Genes (17): ACAT2, ACP1, ARPC4, BZW1, CDH2, CUL1, EDF1, EFTUD2, HSP90AA1, MDH2, NEB, NUCLEOLIN, PDIA6, PKM, RAB5C, SNRPA, SPR

Column: 41598_2024_51427_MOESM2_ESM.xlsx-12_shMfn1_DMSO_Jensen_Enrichr-Unnamed_179
Caption: DMSO and shMfn1 TMZ cells, respectively, detected in three replicates per condition (Supplementary Dataset **S1**)  Supplementary Dataset S1
Genes (17): ACAT2, ARPC4, ATP6AP1, CA6, CFL2, EEF2, GLO1, HSP90B1, IPO5, KHSRP, KPNB1, MCM3, PDIA4, PGM1, PTGES3, REXO2, SRSF2

Column: 41598_2024_51427_MOESM2_ESM.xlsx-12_shMfn1_DMSO_Jensen_Enrichr-Unnamed_180
Caption: DMSO and shMfn1 TMZ cells, respectively, detected in three replicates per condition (Supplementary Dataset **S1**)  Supplementary Dataset S1
Genes (16): ACLY, ARL3, COPS4, DNAJC3, EEF2, EFTUD2, EIF5A, FKBP4, HNRNPAB, HSP90B1, KIF5B, MCM4, PGLS, PPID, PSAP, RPL13A

Column: 41598_2024_51427_MOESM2_ESM.xlsx-12_shMfn1_DMSO_Jensen_Enrichr-Unnamed_181
Caption: DMSO and shMfn1 TMZ cells, respectively, detected in three replicates per condition (Supplementary Dataset **S1**)  Supplementary Dataset S1
Genes (17): ACTR2, AK2, ARHGDIA, ATP6V1A, CFL2, COPS4, DNAJC3, HIC2, LAMP2, MOB1B, NEO1, PGK1, PKM, SNRPA1, SOD1, SRSF6, STIP1

Column: 41598_2024_51427_MOESM2_ESM.xlsx-12_shMfn1_DMSO_Jensen_Enrichr-Unnamed_182
Caption: DMSO and shMfn1 TMZ cells, respectively, detected in three replicates per condition (Supplementary Dataset **S1**)  Supplementary Dataset S1
Genes (17): AEBP1, AP2M1, COPS6, FAM3C, GOT1, HSP90AA1, IDI1, KHSRP, MCM3, MCM6, MOB1B, PPIB, PROCR, PSMC5, SDCBP, SFPQ, YWHAH

Column: 41598_2024_51427_MOESM2_ESM.xlsx-12_shMfn1_DMSO_Jensen_Enrichr-Unnamed_183
Caption: DMSO and shMfn1 TMZ cells, respectively, detected in three replicates per condition (Supplementary Dataset **S1**)  Supplementary Dataset S1
Genes (16): ACAT2, ADSL, ARPC2, COPB2, COPS6, DPP7, EEF1D, GOT2, HSP90AA1, KIF5B, MCM4, MET, NUCLEOLIN, PHF5A, SH3GL1, SNRPA

Column: 41598_2024_51427_MOESM2_ESM.xlsx-12_shMfn1_DMSO_Jensen_Enrichr-Unnamed_184
Caption: DMSO and shMfn1 TMZ cells, respectively, detected in three replicates per condition (Supplementary Dataset **S1**)  Supplementary Dataset S1
Genes (17): ARPC2, ARPC3, ATP6AP2, FABP5, GAPDH, HSP90B1, KPNB1, LAMP2, MAN2A1, MCM3, NEB, PDCD6IP, RPS9, SNRPA1, SRSF2, TPD52, VCP

Column: 41598_2024_51427_MOESM2_ESM.xlsx-12_shMfn1_DMSO_Jensen_Enrichr-Unnamed_185
Caption: DMSO and shMfn1 TMZ cells, respectively, detected in three replicates per condition (Supplementary Dataset **S1**)  Supplementary Dataset S1
Genes (15): ARPC3, ARPC4, ATP6V1B2, COPA, EIF3L, FAM3C, FKBP4, MCM2, MCM6, NACA, PDIA3, PPID, PSAP, RPL13A, SNRPN

Column: 41598_2024_51427_MOESM2_ESM.xlsx-12_shMfn1_DMSO_Jensen_Enrichr-Unnamed_186
Caption: DMSO and shMfn1 TMZ cells, respectively, detected in three replicates per condition (Supplementary Dataset **S1**)  Supplementary Dataset S1
Genes (15): ALB, ALDH9A1, APEX1, ATP6V1A, EDF1, EEF2, FDPS, MCM4, MET, NACA, PGK1, RPS7, SRSF6, TPD52, TSG101

Column: 41598_2024_51427_MOESM2_ESM.xlsx-12_shMfn1_DMSO_Jensen_Enrichr-Unnamed_187
Caption: DMSO and shMfn1 TMZ cells, respectively, detected in three replicates per condition (Supplementary Dataset **S1**)  Supplementary Dataset S1
Genes (17): ALB, API5, CHMP3, COPS4, CPE, GAPDH, GOT1, IDI1, PDIA3, PPIB, PSMC1, PSMD14, RAB1A, REXO2, RPS3A, TPM4, USP5

Column: 41598_2024_51427_MOESM2_ESM.xlsx-12_shMfn1_DMSO_Jensen_Enrichr-Unnamed_188
Caption: DMSO and shMfn1 TMZ cells, respectively, detected in three replicates per condition (Supplementary Dataset **S1**)  Supplementary Dataset S1
Genes (16): CANT1, CPE, DNAJC3, FUS, GOT2, MCM2, MCM6, MOB1B, PSMC2, PSMD13, REXO2, RPS8, SNRPA, TPP1, USP5, VCP

Column: 41598_2024_51427_MOESM2_ESM.xlsx-12_shMfn1_DMSO_Jensen_Enrichr-Unnamed_189
Caption: DMSO and shMfn1 TMZ cells, respectively, detected in three replicates per condition (Supplementary Dataset **S1**)  Supplementary Dataset S1
Genes (17): ALDH9A1, APLP2, CBX3, COPS6, DDX5, GLO1, HNRNPA2B1, ITGB1, KPNB1, NEB, PKM, RPS5, RPS6, SAFB, SLC25A5, TPP1, WBP2

Column: 41598_2024_51427_MOESM2_ESM.xlsx-12_shMfn1_DMSO_Jensen_Enrichr-Unnamed_190
Caption: DMSO and shMfn1 TMZ cells, respectively, detected in three replicates per condition (Supplementary Dataset **S1**)  Supplementary Dataset S1
Genes (16): ARL3, ARPC2, ARPC4, COPA, EIF3E, GAPDH, HSP90AB1, HSPA4, ITGB1, MCM3, PPID, RAB1A, SFPQ, SRSF1, STX7, TPM1

Column: 41598_2024_51427_MOESM2_ESM.xlsx-12_shMfn1_DMSO_Jensen_Enrichr-Unnamed_191
Caption: DMSO and shMfn1 TMZ cells, respectively, detected in three replicates per condition (Supplementary Dataset **S1**)  Supplementary Dataset S1
Genes (17): ADAM10, ARPC3, ATP6V1A, CANT1, DCT, EEF2, FBLN1, HDGF, HSP90AB1, MCM2, MCM4, NONO, RPS6, SRM, TRNT1, TSG101, WDR1

Column: 41598_2024_51427_MOESM2_ESM.xlsx-12_shMfn1_DMSO_Jensen_Enrichr-Unnamed_192
Caption: DMSO and shMfn1 TMZ cells, respectively, detected in three replicates per condition (Supplementary Dataset **S1**)  Supplementary Dataset S1
Genes (17): CBX1, CDC42, COPS4, CPZ, EEF1D, IDI1, NACA, NDRG1, PCOLCE, PGD, PSMD14, RAN, SNRPA1, STX7, USP14, WBP2, WDR1

Column: 41598_2024_51427_MOESM2_ESM.xlsx-12_shMfn1_DMSO_Jensen_Enrichr-Unnamed_193
Caption: DMSO and shMfn1 TMZ cells, respectively, detected in three replicates per condition (Supplementary Dataset **S1**)  Supplementary Dataset S1
Genes (17): ACAT2, ALB, ATP1A1, CPZ, EIF3B, GANAB, MCM3, MCM6, MOB1B, PDIA6, PSMD13, RPSA, SCPEP1, SRSF1, TBCA, TRNT1, VCP

Column: 41598_2024_51427_MOESM2_ESM.xlsx-12_shMfn1_DMSO_Jensen_Enrichr-Unnamed_194
Caption: DMSO and shMfn1 TMZ cells, respectively, detected in three replicates per condition (Supplementary Dataset **S1**)  Supplementary Dataset S1
Genes (16): CPE, CXCL10, DDX5, EEF2, FBLN5, GLO1, HSPD1, MCM4, MET, PDIA4, PDIA6, PGD, PTBP1, PUF60, SCPEP1, SRM

Column: 41598_2024_51427_MOESM2_ESM.xlsx-12_shMfn1_DMSO_Jensen_Enrichr-Unnamed_195
Caption: DMSO and shMfn1 TMZ cells, respectively, detected in three replicates per condition (Supplementary Dataset **S1**)  Supplementary Dataset S1
Genes (16): ACLY, ARL3, CAPZB, CDC42, COPA, COPS6, EEF1A1, GANAB, GAPDH, LSM3, PDIA6, PTBP1, RBBP4, SNRPA1, STIP1, TPP1

Column: 41598_2024_51427_MOESM2_ESM.xlsx-12_shMfn1_DMSO_Jensen_Enrichr-Unnamed_196
Caption: DMSO and shMfn1 TMZ cells, respectively, detected in three replicates per condition (Supplementary Dataset **S1**)  Supplementary Dataset S1
Genes (16): ACLY, ARPC2, CAND1, CAPZB, EIF4H, GANAB, GM2A, IGF2R, ITGB1, MCM2, MCM6, NOP2, PDIA4, PROCR, RAB5C, SDCBP

Column: 41598_2024_51427_MOESM2_ESM.xlsx-12_shMfn1_DMSO_Jensen_Enrichr-Unnamed_197
Caption: DMSO and shMfn1 TMZ cells, respectively, detected in three replicates per condition (Supplementary Dataset **S1**)  Supplementary Dataset S1
Genes (16): ACLY, ALDH9A1, ARPC3, COPS4, CUL1, GAPDH, GM2A, HSP90AB1, MAN2A1, MARCKSL1, NUCLEOLIN, PUF60, RBBP4, SPR, SRSF2, TSG101

Column: 41598_2024_51427_MOESM2_ESM.xlsx-12_shMfn1_DMSO_Jensen_Enrichr-Unnamed_198
Caption: DMSO and shMfn1 TMZ cells, respectively, detected in three replicates per condition (Supplementary Dataset **S1**)  Supplementary Dataset S1
Genes (16): DUT, EEF1A2, FBLN1, FKBP4, G3BP1, HIC2, MAT2A, MCM2, NACA, PGLS, PSMD14, QDPR, RAB1A, RBBP4, SPR, WDR1

Column: 41598_2024_51427_MOESM2_ESM.xlsx-12_shMfn1_DMSO_Jensen_Enrichr-Unnamed_199
Caption: DMSO and shMfn1 TMZ cells, respectively, detected in three replicates per condition (Supplementary Dataset **S1**)  Supplementary Dataset S1
Genes (15): ACP1, ALB, CANT1, CPZ, EIF4H, NDRG1, NSFL1C, OTUB1, PGLS, PPIB, PROCR, PSMD13, SRSF2, TXNL1, UAP1L1

Column: 41598_2024_51427_MOESM2_ESM.xlsx-12_shMfn1_DMSO_Jensen_Enrichr-Unnamed_200
Caption: DMSO and shMfn1 TMZ cells, respectively, detected in three replicates per condition (Supplementary Dataset **S1**)  Supplementary Dataset S1
Genes (16): ACAT2, ACP1, CHMP4B, COPS6, CPE, FDPS, FKBP3, GLO1, HNRNPAB, MAPK1, MARCKSL1, NUCLEOLIN, PGM1, RAB1A, SCPEP1, WBP2

Column: 41598_2024_51427_MOESM2_ESM.xlsx-12_shMfn1_DMSO_Jensen_Enrichr-Unnamed_201
Caption: DMSO and shMfn1 TMZ cells, respectively, detected in three replicates per condition (Supplementary Dataset **S1**)  Supplementary Dataset S1
Genes (16): ARL3, ARPC2, BUB3, DUT, EIF5A, HSP90B1, PDXK, PGM1, PTBP1, SNRPA, SNRPE, SRSF2, TPD52L2, TPP1, TYRP1, UBE2I

Column: 41598_2024_51427_MOESM2_ESM.xlsx-12_shMfn1_DMSO_Jensen_Enrichr-Unnamed_202
Caption: DMSO and shMfn1 TMZ cells, respectively, detected in three replicates per condition (Supplementary Dataset **S1**)  Supplementary Dataset S1
Genes (16): ACTR3, CANT1, CAPZB, EIF5A, FKBP4, HSPA5, ITGB1, KPNB1, MARCKS, NASP, NOP2, PPIH, RRM1, SRSF1, STIP1, TXNL1

Column: 41598_2024_51427_MOESM2_ESM.xlsx-12_shMfn1_DMSO_Jensen_Enrichr-Unnamed_203
Caption: DMSO and shMfn1 TMZ cells, respectively, detected in three replicates per condition (Supplementary Dataset **S1**)  Supplementary Dataset S1
Genes (16): ACTR2, ACTR3, ARPC3, CUL1, EIF3L, FKBP4, GM2A, HNRNPAB, HSP90AB1, HSPA4, PPID, RRM2, SDCBP, SRM, SRSF6, WBP2

Column: 41598_2024_51427_MOESM2_ESM.xlsx-12_shMfn1_DMSO_Jensen_Enrichr-Unnamed_204
Caption: DMSO and shMfn1 TMZ cells, respectively, detected in three replicates per condition (Supplementary Dataset **S1**)  Supplementary Dataset S1
Genes (15): ACAT2, ACTR2, ASNS, ATP6V1A, CDC42, DPP7, GNAS, HSP90AA1, LAMB2, PPIB, PSAT1, SPR, SRSF1, TPD52L2, WDR1

Column: 41598_2024_51427_MOESM2_ESM.xlsx-12_shMfn1_DMSO_Jensen_Enrichr-Unnamed_205
Caption: DMSO and shMfn1 TMZ cells, respectively, detected in three replicates per condition (Supplementary Dataset **S1**)  Supplementary Dataset S1
Genes (15): CPE, CPZ, GANAB, HSP90AA1, HSP90B1, IDI1, IMPDH2, MAN2A1, MARCKS, MSN, PDCD6IP, PGLS, SLC3A2, SNRPA, TXNL1

Column: 41598_2024_51427_MOESM2_ESM.xlsx-12_shMfn1_DMSO_Jensen_Enrichr-Unnamed_206
Caption: DMSO and shMfn1 TMZ cells, respectively, detected in three replicates per condition (Supplementary Dataset **S1**)  Supplementary Dataset S1
Genes (16): ACP1, COPB2, EDF1, EIF3L, GGH, GLOD4, KPNB1, LAMB1, PDCD6IP, PSAP, PUF60, SCPEP1, SRM, STIP1, TPP2, VCL

Column: 41598_2024_51427_MOESM2_ESM.xlsx-12_shMfn1_DMSO_Jensen_Enrichr-Unnamed_207
Caption: DMSO and shMfn1 TMZ cells, respectively, detected in three replicates per condition (Supplementary Dataset **S1**)  Supplementary Dataset S1
Genes (15): CYCS, DNAJA2, DNAJC3, EDF1, EEF2, GANAB, HNRNPAB, PGM1, PPID, PSAT1, PTBP1, RBBP4, SDCBP, UAP1L1, VCP

Column: 41598_2024_51427_MOESM2_ESM.xlsx-12_shMfn1_DMSO_Jensen_Enrichr-Unnamed_208
Caption: DMSO and shMfn1 TMZ cells, respectively, detected in three replicates per condition (Supplementary Dataset **S1**)  Supplementary Dataset S1
Genes (15): ATP6V1A, CAND1, CAPZB, COPA, DNAJC3, DPP7, EIF2S1, EIF3H, EIF4H, EIF5A, FDPS, IMPDH2, MAN2B1, PKM, SOD1

Column: 41598_2024_51427_MOESM2_ESM.xlsx-12_shMfn1_DMSO_Jensen_Enrichr-Unnamed_209
Caption: DMSO and shMfn1 TMZ cells, respectively, detected in three replicates per condition (Supplementary Dataset **S1**)  Supplementary Dataset S1
Genes (16): ACTBL2, ACTR3, API5, COPB2, EIF3E, EIF3L, GLOD4, GM2A, IDI1, MAN2A1, MARCKSL1, NSFL1C, PKM, PUF60, TSG101, UBA1

Column: 41598_2024_51427_MOESM2_ESM.xlsx-12_shMfn1_DMSO_Jensen_Enrichr-Unnamed_210
Caption: DMSO and shMfn1 TMZ cells, respectively, detected in three replicates per condition (Supplementary Dataset **S1**)  Supplementary Dataset S1
Genes (15): ACTBL2, ACTR2, ARPC2, BLMH, DNAJA2, DUT, EIF3H, FUS, NPC2, P4HB, PSAP, PSMD14, RBBP4, SPR, VCP

Column: 41598_2024_51427_MOESM2_ESM.xlsx-12_shMfn1_DMSO_Jensen_Enrichr-Unnamed_211
Caption: DMSO and shMfn1 TMZ cells, respectively, detected in three replicates per condition (Supplementary Dataset **S1**)  Supplementary Dataset S1
Genes (15): ADAMTS1, ATXN10, CAPRIN1, CBX3, DDX5, EIF3E, EIF3H, FDPS, HSP90AA1, MAT2A, NPC2, PSMD13, SAE1, SLC25A5, TXNL1

Column: 41598_2024_51427_MOESM2_ESM.xlsx-12_shMfn1_DMSO_Jensen_Enrichr-Unnamed_212
Caption: DMSO and shMfn1 TMZ cells, respectively, detected in three replicates per condition (Supplementary Dataset **S1**)  Supplementary Dataset S1
Genes (15): API5, COPA, COPE, EIF3A, EIF3E, EIF4H, GAPDH, GLO1, GNAS, HNRNPAB, HSPA4, P4HB, PDCD6IP, PGLS, SLC25A5
